Source: Rummagene, which extracts columns of genes from supplementary tables. Genes are given as human symbols even where the study used another organism, and not in the table's order.

Genes (8): MAP2, SLC6A3, ENO2, TH, MECP2, DBH, HPRT1, ACHE
Column: supp_E11-09-0784_CombinedSupMats.pdf-11-Unnamed_0
Caption: Supplemental Materials

Paper: PMC3327309
